Paper: PMC6910234
Source: Rummagene, which extracts columns of genes from supplementary tables. Genes are given as human symbols even where the study used another organism, and not in the table's order.

Column: NIHMS1544230-supplement-2.xlsx-TableS1-geneA
Caption: non-redundant cross-linked peptide pair level using probabilistic modeling with XLinkProphet (Keller et al., 2019a) (**Table S1**)
Genes (719): PPIA, TPI1, SCAF11, MDH1, HNRNPD, SLC25A3, TOP2A, PSIP1, ST13, CACYBP, ACACA, CPSF7, RPS4X, AKR1B1, ATP5PB, RPL19, VCL, IARS1, BAZ1B, FKBP3, HEATR1, HADHA, NOP2, CCT7, FASN, SRP72, GLUD1, GDI2, H4C1, TRAP1, GOLGB1, NUCLEOLIN, CCT5, PWP2, HNRNPC, ATP5F1B, STUB1, COPA, MAPRE1, CAND1, TXNRD1, TIMM13, DNM2, USP14, SLC3A2, TECR, PRDX6, CYB5R3, CEP85, SKIC2, ASS1, ERP29, HSPA1A, CAPZB, TTC38, U2SURP, EPPK1, RANBP1, SMC4, ANXA2, NOP16, DHX36, PRRC2C, RDX, ADAR, L1CAM, SERPINH1, PPP1CA, UGP2, UBTF, DNAH14, RAB14, H2BC13, DNAJC7, COMT, VAPA, MRPS5, MCM6, ARCN1, SEPHS1, LMO7, RPL3, EEF1E1, CD109, KRT8, PES1, CAP1, DDT, BTF3, HSPA4, YWHAQ, DCTN1, MAGED2, G6PD, PSMD12, EPRS1, SEC61B, PRKDC, FERMT2, ATP1A1, TXLNG, AP2M1, NUP205, RPL22, ACADVL, NAP1L1, RPS27A, AHNAK, RPL18A, CDC5L, DPP9, MDH2, SEC61A1, EHD2, HSPA5, GTF3C1, ATP2A2, TLN1, HSPA8, RPL4, SLC7A5, GCN1, DSP, TUBA1B, EIF3C, CALD1, TCERG1, FBL, FKBP4, MYBBP1A, STOML2, RACK1, KHSRP, CCDC51, PSPC1, ALDOA, ESYT1, RPS6, RAN, DYNC1LI1, SORD, PCNA, PSMD11, PFKP, PTPA, EIF3E, RAB11A, PRPF8, CANX, FLNB, ATP5PO, SF3A1, YWHAG, CAPZA1, SYNCRIP, CTPS1, MATR3, RPL36, EIF5A, B2M, PHGDH, VARS1, TRIM28, IMPDH2, ERC1, YWHAE, EIF2S1, DDX39B, PRKAR1A, NAMPT, GSPT1, RPL7A, PGK1, ATP5F1A, HNRNPUL2, DDX42, DHFR, DSTN, DDX21, CAVIN1, KIF5B, RPL27A, COX6B1, SNW1, GSTO1, KRT18, GSTK1, PEBP1, MYO1C, LPCAT1, RPL21, DLAT, CLIC1, EMG1, RPS23, RPLP2, VDAC1, PAICS, VIM, RPL36A, EIF4A3, CSPG4, DDX46, ACOT7, PABPC1, EIF4G1, H1-4, CLPP, NUDC, SSRP1, TBCA, PSMB1, LDHB, LRRC59, PSMD8, SLC12A2, SNRNP200, CCT8, RPS13, BAG2, LRPPRC, FOXK1, PDCD11, RPS15A, AIFM1, FUS, RPL30, PSMB3, AHNAK2, ENO1, TXLNA, PSMA4, RPL12, PGP, ZCRB1, PGAM5, TOMM34, SLC25A6, RPL15, TTN, CTR9, PTRH2, PAPSS2, LMNA, COPS3, RAD50, CFL1, KYNU, GCLM, NCAPG, RRBP1, METTL2A, HNRNPL, PFKM, PDCD4, GPI, ANXA1, MYL12B, CFAP251, CALR, NSDHL, HSP90AB1, NEB, EEF1A1, H2BC11, RPL18, HNRNPA0, PCYOX1, TBL3, ZNF326, SUB1, DHX9, COA7, RPS15, DHX15, UBE2L3, RRM1, H1-2, SHMT1, PRPS1, ACLY, TUBB, PLEC, RRP12, PARP1, NMT1, PUF60, DNAH17, CAPN2, HUWE1, API5, OXSR1, RAD21, NIP7, EIF4B, PPP5C, LARP1, PLS3, CLTA, TFRC, CCT3, DSG2, GMPS, SSB, IQGAP1, RPL32, EZR, RAB3GAP1, PYCR3, PDIA6, P4HB, RPS3, ATP1B3, AHCYL1, GLO1, OXCT1, CS, HNRNPF, H2AC11, EFTUD2, H2AC4, SNRPD3, ETFA, SFPQ, RPL26, UHRF1, S100A4, EIF3B, VASP, PSMB5, MYL6, RTCB, OGDH, PTGES3, GEMIN5, RECQL, CPS1, CHD4, MAP4, TOMM70, KRT7, PSME3, HNRNPA3, YBX1, HNRNPAB, RPL7, PSMG3, ACOX1, DDX5, RPS7, ACAT2, PSAT1, SMC3, HSP90B1, ACTR1A, RBMX, YY1, RPS12, MCAM, WDR12, PDIA3, ASNS, PPA1, RSL1D1, EIF3A, PNN, NUP210, H2AC20, U2AF2, CCDC47, STIP1, MTAP, PRPH, KTN1, RPL27, TKT, HSPE1, TUBA1A, AARS1, AK2, RNASEH2A, LDHA, VPS26A, AIMP2, RPS3A, ARPC1B, ARHGDIA, ABCA1, PRPF31, MECP2, PA2G4, DBT, H1-5, EEF1D, LMNB1, USP7, H1-3, NONO, GSR, ISOC1, EEF1B2, SDHA, PSMA5, GTF2I, RPL6, CYCS, SMC1A, DEK, PRKCSH, HDLBP, WARS1, SMARCA2, TPT1, RPL5, ECI1, RPS26, HAT1, UPF1, SF3B1, EEF1G, TOP2B, CSDE1, GOLGA4, ALYREF, DHX16, FLOT1, CKAP4, PDHX, TPM4, GAR1, LIMA1, MYH9, ACTA2, ARHGEF18, ANXA5, TCEA1, COPB2, FSCN1, H2AZ1, SMARCA5, YARS1, KRT74, NME2, SRP14, APEX1, GOT2, BCAT2, MRPL52, PARK7, MTA2, LARS1, GNE, HSPA9, TBC1D15, PSMA6, HSPH1, MORC3, PABPC4, NAT10, RPS17, NIBAN2, HNRNPK, MSN, FKBP8, RPL35, XPOT, SEH1L, RPSA, RPL23A, PHB1, SEC22B, RPS9, RPAP3, NSUN2, NLE1, THOC2, SUPT16H, MCM2, CDC123, RBM28, RPL11, GART, CD44, H3C1, FH, ACTB, RPL31, MCM4, COPS2, NUP93, TRIM25, FTO, RPA1, HNRNPU, COMMD9, NCAPD2, BSG, PHB2, FXR1, RPS2, TK1, EIF3H, PRPF40A, XRCC5, IMMT, RPS16, PSMA1, DDX1, SNRPA1, POR, RPL10, PRPF19, BUB3, LONP1, PRDX1, PDS5A, PGM1, KPNB1, RPL14, VDAC2, RAB11B, COQ9, UBA52, SHMT2, GPS1, FEN1, HNRNPR, SERBP1, FDPS, CCT4, CYB5B, FARSB, RAB10, TOP1, RPL9, IDH3A, DRAP1, DNMT1, MACROH2A1, DDX17, DIS3, CCAR1, EIF4EBP1, TPM3, SND1, PRDX2, ERH, SAFB, EIF2S3, UQCRC2, ATP5PD, ADH5, RPN1, SMU1, KLC1, HSP90AA1, CCT2, XPO1, MAT2A, HMGB1, ANXA11, RPS25, HMCN1, SMC2, UBE2N, ANKRD36C, HSD17B4, ACBD3, ATAD3A, FAU, RRP8, AKR1A1, RPL13, PSMD6, BCAP31, TCOF1, AP1B1, LMAN1, VPS35, G3BP1, PRPF6, SRP9, PTBP1, IDH1, SRSF5, TCP1, DUT, YWHAB, EIF2S2, AP1M1, HNRNPA1, CHLSN, PPIB, SPTAN1, TUBB4A, PTBP3, SNRNP40, SLC25A5, SPTBN1, EIF3L, TALDO1, NOP56, POLA2, EIF3D, FARSA, DLD, CTNNBL1, RPS24, ATP5F1C, FLNA, TUBB4B, HSPB1, HARS1, MSH2, SET, ACTN4, ATIC, FKBP1A, MTHFD1, DDX10, PRDX3, HMGB3, TUBA4A, FUBP1, PSMD10, CDK1, RPLP0, RANBP2, RPL24, EGFR, HNRNPH1, RPL10A, ROCK2, TXNRD2, YWHAZ, PTGR1, EEF2, CSRP1, EDF1, RPS5, ZFR, HNRNPA2B1, ECI2, NPM1, MACF1, PCBP2, XRCC6, VCP, HYOU1, HNRNPM, BZW2, NUP98, DYNC1H1, PCBP1, ACTN1, MSH6, PFN1, S100A10, TARS1, PGAM1, IDE, ABCF2, RPL34, PTGES2, EIF4A1, HMGA1, H3-3A, CAT, WNK1, DKC1, MYO18A, CC2D1A, CCT6A, RPS11, HNRNPDL, UCHL5, NEDD8, HSD17B10, ITGB1, G3BP2, RPL8, ACTC1, GTPBP4, RBBP7, LGALS3BP, TTC1, NOLC1, PDIA4, PDCD10, KHDRBS1, RPL13A, HMCES, PTPRF, RPS19, KDM2B, DDAH1, DDX3X, HMGB2, PSMC3, HSPD1, GAPDH, PSMC5, CCDC18, NAA15, CBR1, EIF3M, SLC27A2, ACAT1, RPS10, CHMP2A, NTMT1, ALDOC, CLTC, PKM, TXN, ILF3, RPL17, S100A11, GYS1

Column: NIHMS1544230-supplement-2.xlsx-TableS1-geneB
Caption: non-redundant cross-linked peptide pair level using probabilistic modeling with XLinkProphet (Keller et al., 2019a) (**Table S1**)
Genes (692): HSPH1, DNMT1, CPS1, PSMD10, GLUD1, ATP5PD, CAP1, PCBP1, OGDH, STOML2, GOT2, CBR1, RPS10, NAT10, ACBD3, ECI2, SERBP1, RPS25, RRM1, PRDX3, RBMX, CYB5R3, PSMA3, HSP90AB1, TKT, USP14, EEF1A1, TXLNA, PTGES2, NEDD8, SND1, PABPC1, HNRNPF, RPL10, MDH1, ATP2A2, PDIA3, TPM4, NEB, HNRNPUL2, FLOT2, PPP5C, PPP1CA, PA2G4, EEF1G, FARSA, LARP1, WNK1, ADH5, DHX36, OXSR1, RPL5, CFL1, SCAF11, CAPZB, ST13, AP1B1, AHNAK2, RPS7, ACTN4, RPL26, EIF4EBP1, NLE1, GNAI3, TOMM70, TRIM28, PYCR3, HYOU1, TXNRD2, H2AZ1, ACAT1, USP7, ACTA2, ARPC1B, TPT1, NAMPT, CSRP1, AHCYL1, EIF2S2, EIF4A1, FH, CDK1, RPL31, PSMD6, PSMD11, PSMC2, H1-5, S100A4, RAB11B, IMPDH2, HSPA5, TMSB10, COMT, DDX5, IMMT, PABPC4, ASNS, HUWE1, CS, RPL22, UBE2L3, ALYREF, APEX1, RPA1, FUBP1, RPL23A, ABCF2, NAA15, ESYT1, DHFR, PTPRF, SPTBN1, AKR1A1, CCT4, PPIA, COX6B1, XRCC5, IDH1, RPL10A, EIF3A, CKAP4, HARS1, CCDC18, EZR, SUPT16H, PGK1, HAT1, MCM4, G3BP1, SRP9, RPS3, ACACA, MSH6, RSL1D1, KRT7, PGM1, TCP1, CSPG4, GDI2, VPS35, DYNC1LI1, GOLGA4, RPL18A, CDC5L, HNRNPA0, FDPS, WARS1, ERC1, PAICS, SPTAN1, PES1, PLS3, BTF3, GMPS, RPL13, ATP1B3, SYNCRIP, LRRC59, EEF1D, FLNA, LRPPRC, MNS1, LCP1, SERPINH1, TFRC, RECQL, TUBA1B, HSPA1A, IDH3A, RPS6, RPSA, CHMP2A, RAD50, RPL27, HSP90B1, CLPP, PRKDC, H1-3, SNRPB, VDAC2, PTBP1, EIF5A, HNRNPA3, P4HB, DLD, RPS11, H2AC4, FSCN1, UBE2N, MCAM, AHNAK, ANXA1, STIP1, RPAP3, PRDX6, DHX9, SMC4, RPL14, RPL34, NUDC, PRPS1, RANBP1, MCM6, ACOT7, STUB1, KTN1, CCT6A, BUB3, VIM, WDR12, ALDOC, CHLSN, DDX3X, CDC123, PHGDH, MTHFD1, PFKM, RPS4X, FKBP1A, COA7, PTPA, DIS3, CDC73, UCHL5, SLC25A6, GCLM, ACTR1A, RPL9, VARS1, CALM1, MDH2, LIMA1, EIF3H, ADAR, FLNB, TXN, ACOX1, ANXA5, DPP9, TECR, FKBP8, AKR1B1, HNRNPM, CD44, ACAT2, PAPSS2, HNRNPA2B1, EIF3B, SMC1A, CLTC, GYS1, STRAP, ITGB1, BCAT2, RPL32, DDX39B, ARCN1, NOP56, PWP2, EIF3C, BZW2, PSMD8, MAT2A, OXCT1, EIF4G1, SSRP1, DNAJC7, VPS26A, NTMT1, CCT5, RACK1, TXNRD1, HSPA8, NOLC1, VDAC1, RPLP2, DYNC1H1, PDS5A, YWHAB, ERP29, GOLGB1, H2AC11, RPL17, ARHGDIA, H2BC11, IDE, LONP1, LMNA, PEBP1, YWHAQ, MSN, AK2, RPL13A, CALR, TBCA, TCERG1, UQCRC2, DHX16, SMC3, CCAR1, DSP, HEATR1, GTPBP4, PFKP, G6PD, PGP, LPCAT1, LARS1, KLC1, TUBA1A, GEMIN5, HSPB1, KIF5B, DDX1, FAU, LGALS3BP, HSPD1, XRCC6, CPSF7, AARS1, RPL27A, METTL2A, PTRH2, B2M, ROCK2, GSTK1, PLEC, CTR9, RRP12, GPI, ALDOA, PSMA2, FKBP4, RPLP0, PCYOX1, U2AF2, YBX1, ATP5PO, DSG2, CC2D1A, SNW1, DDX46, LDHA, FUS, PRPF6, RPL7A, TXLNG, PSPC1, NONO, HSP90AA1, HMGB2, EIF4A3, CLIC1, NAP1L1, GAPDH, RPL15, PRPF19, NUCLEOLIN, NIP7, HDLBP, NPM1, RPS16, VCL, DBT, S100A10, SMC2, DDT, COPS2, NOP16, G3BP2, TUBB, H2AC20, PGAM5, PGAM1, SAFB, BCAP31, SRP72, COMMD9, SMARCA2, NIBAN2, MTAP, DHX15, ACTC1, HNRNPAB, RPL36, PDCD4, RPL3, ACLY, ETFA, S100A11, SEH1L, EIF3L, AP2M1, RANBP2, DSTN, PPA1, EIF4B, H3-3A, SRSF5, BAG2, RPS20, TARS1, HNRNPC, DCTN1, GCN1, SLC25A3, RPS15, PRKAR1A, CAT, FXR1, CCT3, L1CAM, RPL24, TRAP1, TUBA4A, PCBP2, CCT7, TPI1, CCDC47, UBTF, EHD2, TALDO1, SLC12A2, SEC22B, HDAC1, MAGED2, TPM3, CAPN2, LDHB, ECI1, SEC61B, GPS1, CAND1, PDIA4, ILF3, DNM2, PSMB1, VASP, ATP5F1E, NUP205, RPS15A, COQ9, MACF1, PSIP1, HNRNPDL, EIF2S1, DARS1, ATAD3A, EPPK1, RPS27A, DUT, NUP107, PNN, PDCD10, SF3B1, ANXA11, XPOT, PRDX1, COPS3, HINT1, CCT8, HNRNPD, CLTA, YWHAE, HMGB3, IARS1, SF3A1, RPL11, HMCES, UHRF1, SRP14, LMO7, ASS1, PUF60, CAVIN1, PSMD12, RRP8, MYL6, RPS23, EGFR, AP1M1, UBA52, RPL30, TRIM25, RPL18, VAPA, KRT8, ACADVL, SLC7A5, DDAH1, PARK7, SMU1, RPL35, PRDX2, LMAN1, H2BC13, TOP2B, PTBP3, HSPA4, POR, CCT2, NUP210, SSB, MYO1C, MTA2, SFPQ, SORD, CACYBP, RAB3GAP1, FTO, EPRS1, RPS13, HNRNPK, HADHA, CCDC51, NUP98, PHB1, HSD17B4, PKM, CD109, RPL21, CTNNBL1, PDCD11, NMT1, VCP, RPS9, RPL8, PRPF40A, TOMM34, HMGA1, RPS3A, MYBBP1A, FKBP3, RPL12, CTPS1, THOC2, ATP1A1, ANXA2, ATP5F1A, RPS2, GAR1, TTC38, TK1, FOXK1, PSMG3, DLAT, PSAT1, PHB2, MAPRE1, TCOF1, H4C1, HMGB1, SNRNP40, EFTUD2, EDF1, TUBB4A, ISOC1, SHMT1, XPO1, GLO1, SLC3A2, EIF2S3, KYNU, RPN1, TIMM13, YWHAZ, DEK, EIF3D, KRT18, ATIC, FERMT2, MSH2, RPL6, SLC27A2, EEF1B2, ACTB, RNASEH2A, MATR3, PSME3, AIFM1, HNRNPH1, PPIB, MAP4, HNRNPR, COPA, SMARCA5, LMNB1, SET, EMG1, NSUN2, RPL19, RBBP7, FEN1, ENO1, NCAPD2, ZCRB1, CYB5B, RPS19, BTF3L4, SEC61A1, TBL3, PSMA4, GART, SNRNP200, GSR, SNRPA1, HSPE1, HSD17B10, FASN, ATP5F1B, RTCB, TLN1, CSDE1, KHSRP, TOP2A, GSPT1, TTC1, RPS5, ACTN1, GSTO1, DDX21, PRPF8, PSMB3, MYH9, POLA2, HSPA9, MACROH2A1, MCM2, NSDHL, RPS12, KHDRBS1, RPS17, PFN1, PTGES3, TBC1D15, EIF3E, CANX, H1-4, PSMA1, RPS24, TCEA1, SDHA, ZNF326, API5, ZFR, RPL4, SHMT2, PSMC3, PARP1, KPNB1, GTF2I, RAB11A, COPB2, SLC25A5, DKC1, RAN, SUB1, H1-2, HLA-C, PRKCSH, TOP1, TTN, EEF2, UPF1, RAD21, RPS26, RPL7, FBL, DDX17, H3C1, MYO18A, YWHAG, HNRNPU, PTGR1, BSG, NME2, NOP2, DDX42, THRAP3, PDIA6, HNRNPA1, PSMB7, UGP2, PCNA, YARS1, RRBP1, IQGAP1, EIF3M, RAB10, RPL36A, HNRNPL, RAB14
